Paper: PMC10670725
Source: Rummagene, which extracts columns of genes from supplementary tables. Genes are given as human symbols even where the study used another organism, and not in the table's order.

Column: cancers-15-05374.nxml--Hub
Caption: APOH, SPAG5, and SEPTIN14 and five in IRC (SNRPD1, BID, UBE2C, HSPE1, and OLFM4) (**Table 2**)  Top DEG/DEP hubs in each regulatory circuitCDKN1APPP1CBCKBTTC9CFL2PCNAQSOX2APOHSPAG5SEPTIN14SNRPD1BIDUBE2CHSPE1OLFM4
Genes (15): HSPE1, SNRPD1, CDKN1A, BID, APOH, SPAG5, SEPTIN14, UBE2C, CFL2, PPP1CB, QSOX2, PCNA, CKB, TTC9, OLFM4
